Paper: PMC12274101
Source: Rummagene, which extracts columns of genes from supplementary tables. Genes are given as human symbols even where the study used another organism, and not in the table's order.

Column: JOBE2025-9186826.nxml-Table_1-Gene
Genes (17): ADCY3, BDNF, CPE, KSR2, LEP, LEPR, MC4R, MRAP2, NTRK2, P4HTM, PCSK1, PHIP, POMC, RAI1, SH2B1, SIM1, TUB
